Source: Rummagene, which extracts columns of genes from supplementary tables. Genes are given as human symbols even where the study used another organism, and not in the table's order.

Genes (7): BRCA1 MDM2 MIB2 MKRN1 NEDD4L PJA2 SYVN1
Column: 41420_2023_Article_1690.nxml--Gene_E3
Caption: underlying the preservation of Nrf2 by exogenous H2S, we examined the ubiquitination level of Keap**1**  The potential E3 ubiquitin ligases of Keap1 predicted and ranked by UbiBrowserSYVN1PJA2MIB2BRCA1MDM2NEDD4LMKRN1

Paper: PMC10598017
